Paper: PMC9324059
Gene lists read by software from the paper's tables and supplementary files (Rummagene). Names were converted to human gene symbols, whatever the organism studied; row order is not kept.

Column: viruses-14-01588.nxml--Gene_Symbol
Caption: resulting in four ingredients (apigenin, quercetin, afzelin, and kaempferol) and 21 core common targets (**Table 2**)  Information of 21 core genes after protein–protein network analysisARAKT1HMOX1DPP4CDK1ICAM1AHRMAPK1IL10IL6MPOINSHSP90AA1PIK3CGCD40LGSTAT1TNFELANEIL4EGFRVEGFA
Genes (21): AHR, AKT1, AR, CD40LG, CDK1, DPP4, EGFR, ELANE, HMOX1, HSP90AA1, ICAM1, IL10, IL4, IL6, INS, MAPK1, MPO, PIK3CG, STAT1, TNF, VEGFA
